Paper: PMC10214595
Gene lists read by software from the paper's tables and supplementary files (Rummagene). Names were converted to human gene symbols, whatever the organism studied; row order is not kept.

Column: 12920_2023_1555_MOESM2_ESM.txt--Table_S5_Coefficients_value_of_the_genes_in_risk_signature; 12920_2023_1555_MOESM5_ESM.txt--Table_S3_Prognostic_differentially_expressed_TMB_related_genes
Caption: coefficients value. The coefficients value of these ten genes were shown in Supplementary Table **5**  Supplementary Material 2
Genes (10): LINGO1, GPRASP1, PCDHB14, APLP1, CYP4F12, SPTBN5, LZTS1, RGL2, LZTS3, ALPK3

Column: 12920_2023_1555_MOESM1_ESM.txt--Table_S2_Differentially_expressed_TMB_related_genes
Caption: genes with mutation frequency more than in ten samples were extracted, which results in **2**  Supplementary Material 1
Genes (410): TSHZ1, COL9A1, FGFR2, POLD1, PLXNA3, CD22, E2F7, KCNQ1, ZNF117, ALPK3, CHD7, DGKH, SAMD9, TRPM6, LARGE1, ARHGEF6, MYLK, ZBTB7C, FLNA, COL4A1, UTP4, SORBS2, FOXN3, LAMC2, TSHZ3, SPART, SLC3A2, APOB, SPTBN2, STRIP2, CD180, JCAD, CP, ENOX2, PLCG2, KIF26B, ARHGAP30, F5, COLEC12, CPQ, IQGAP3, WNT9A, ASPM, CARMIL3, CENPE, LEPR, COL28A1, CNTNAP1, GRM8, FBXL7, CR2, PUS7, PLCG1, TGIF1, MAP1A, CACNA1H, ADAMTS12, ACE, SPINK5, WDR3, RGL2, SRPK1, KIF13B, STAB1, SEMA6A, DIAPH3, CEP83, ADAM8, TOP2A, JAG2, APBB1, ZC3H12C, UGT2B15, PCDH7, SYNPO2, FER1L6, CLSPN, FADS2, TNXB, STYXL2, NEDD4L, ATAD5, CSF1R, PDE3A, CASD1, PCBP1, SLCO2A1, TUSC3, TNS1, RTL5, DDX60, SLIT3, MYH11, CLCN2, LZTS1, TIMELESS, ITIH5, SCUBE3, PPRC1, CELSR1, BRIP1, MKI67, ZGRF1, LINGO1, MMP9, ABCC1, ZZEF1, MYOM1, NELL2, ZFC3H1, POP1, ATP1A2, COL5A1, SH3BP4, ZEB1, PPARGC1A, STON1, ENPP2, PLCE1, ZEB2, ATP8B2, BRCA2, ITGB3, ADCY5, POLQ, ITGAL, PTPRU, KIF21B, XPO4, MEGF6, EDNRB, MUC6, ITGA7, NOL6, PHLPP2, CIT, CTTNBP2, ADAMDEC1, RASGRP2, PPP1R16B, KNTC1, PER3, NAP1L3, BANK1, MCM10, EVPL, RTKN2, ITGA8, NAA16, ATR, PIWIL1, KCNH8, ZNF749, CD163, IL16, NOM1, CELSR3, INHBA, NOD2, FANCA, MMS22L, CFH, PITPNM3, RANBP17, COL1A1, MYO1A, SLC9A3, AKAP12, ANK3, LZTS3, COL5A2, CEP250, CADPS, ADA2, TRPM2, PDE2A, COL14A1, TRPA1, KIAA1549, PCSK5, TRPM4, CASP5, ATP2B4, SPECC1, CLCA4, BLM, VARS1, FREM1, ATP8B1, KIF4A, SHROOM4, APOBR, SIGLEC1, DNA2, CLCN4, CCDC88B, IGSF9, TIAM1, CACNA2D1, RNF43, GPSM2, DOCK2, ARHGAP39, PASK, TTK, TICRR, SOX9, COL11A1, IQGAP2, HROB, MRC1, SLCO1B3, CAD, WDR35, APBA1, CPXM2, FLNC, ADAMTS2, TG, ABI3BP, SVEP1, MCM4, PCDHB9, FGFR1, NUP205, EFEMP1, PSD, PLCL2, BMAL2, APLP1, FCGBP, DHX34, PCDHB14, ABCB1, ROR1, CENPF, COL7A1, KCNMA1, SLC4A4, CSPG4, PRUNE2, DNAI4, ADAMTS4, SPTBN5, CACNA1D, MYOCD, NAA15, CLIP4, CRACD, OLFM1, KIF20B, PCNX2, SPARCL1, LRRC66, INPP5D, NCKAP1L, MACC1, ZFYVE28, NUP210, A2M, ACAN, CPED1, MXRA5, CALD1, VCAN, GPRASP1, THBS2, DNMT1, BOC, WNT5A, DZIP1, ITGA11, CBX8, MAN1A1, DAAM2, BRINP3, PLXNA2, FZD3, PLCB4, NUP155, ARHGEF26, BCHE, CYP4F12, TBC1D9, PTK2B, GPR162, TP73, MET, ITGAX, KNL1, HSPA2, LGR4, MCM7, COL12A1, CPAP, DDR2, AHNAK, SI, MGAT5, FASN, EPHA10, COL1A2, TEK, PTPRC, DOCK10, NCAPD3, SGO2, KIT, SDK1, ATP11A, UTP20, SRCIN1, KIFC3, ARHGAP33, PCDH17, LOXL4, HK2, CDH11, HELZ2, MYO7A, CCDC80, EBF1, CELSR2, SVIL, WDR62, RTN1, RPS6KA6, DMD, IRAG1, SLC12A2, TRANK1, SLC39A10, AXIN2, MYBBP1A, AGRN, UGGT2, KLHL6, NAALADL1, ATAD2, KIF18B, SCARA5, ASXL1, MASTL, DNAAF9, MYH7B, ZNF572, ESPL1, CILP, PROX1, ADAMTSL2, MUC4, EHD2, STK31, PDGFRA, ADAM12, CCDC18, HEATR1, CD163L1, SLIT2, ACACB, KCND3, AMOTL1, ANPEP, NCAPG, ATOSA, SALL4, TEX10, MAP1B, NBEAL2, LTBP4, PRKDC, ZNF761, ATG9B, COL5A3, PDCD11, DOCK6, ENC1, NOTCH3, SLC4A11, SPEG, NEXN, EPB41L3, CEL, ADAMTSL4, COL27A1, B4GALNT4, CEMIP, PLK1, PTPN13, PRKCG, GFRA1, DPYD, ADCY9, PLXNA1, DNMT3B, SULF1, PIK3CG, COL3A1, NHS, WDR72, THRB, MIER3, TARBP2, MPDZ, ROR2, MEIS1, RPGRIP1L, SIPA1L2, ADAMTS1, NFASC

Column: 12920_2023_Article_1555.nxml--Gene_symbol
Caption: genes with mutation frequency more than in ten samples were extracted, which results in 274**1**  Univariable Cox results for TMB related genes in COADGPRASP1APLP1LINGO1ALPK3LZTS1SPTBN5PCDHB14LZTS3RGL2CYP4F12
Genes (5): ALPK3, GPRASP1, LINGO1, APLP1, LZTS1
